Gene lists read by software from the paper's tables and supplementary files (Rummagene). Names were converted to human gene symbols, whatever the organism studied; row order is not kept.

Genes (53): MAPK11 EPHB4 TNK2 PAK4 MARK3 PRKG1 ACVR2A PKN2 LIMK2 PIP4K2C SIK2 EPHA4 CSNK1G3 ACVR1 MAP3K2 ABL2 MYLK EPHB1 RPS6KA3 ABL1 ILK MAPK8 FYN TESK1 CDK2 CAMKK1 DDR2 TBK1 AURKA PRKDC LYN CAMK2G CDK7 MAPK9 MAP4K5 CSNK1E CSNK2A1 YES1 PRKAA1 EPHB2 SRC FER MARK1 MAPK14 CSNK2A2 CSK EPHA2 PRKACB RIPK2 CAMKK2 CDK5 FES CSNK1D
Column: 1471-2407-12-38-S6.XLS-Hs68-Unnamed_1
Caption: proteasomal degradation by combining geldanamycin treatment with proteasome inhibition by MG132 during the last **6**  Additional file 6Supplementary_Table_6. Detailed results of the kinobeads-MS experiments with combined geldanamycin and MG132 treatment  Click here for file

Genes (33): TESK1 SRC MYLK CSK ILK PRKAA1 FER CDK7 TBK1 ACTR2 ACVR1 FES CDK5 PAK4 PIP4K2C MAPK8 RIPK2 CDK2 MARK1 RPS6KA3 PRKG1 DDR2 MAP3K2 SIK2 MAP4K5 PKN2 MAPK9 LYN MARK3 FYN PRKDC TNK2 LIMK2
Column: 1471-2407-12-38-S6.XLS-Hs68-Unnamed_2

Genes (91): AAK1 YES1 CAMK2G BMP2K FYN EPHA1 AURKA TEC SYK MST1R CSNK1E RPS6KA1 PRKCA LYN PTK6 PRKAA2 WEE1 MAP3K11 GAK PTK2 SRC PKN1 EIF2AK1 RIPK2 MAPK9 PRKDC ILK CDK9 MAPK11 RPS6KA4 TBK1 PIP4K2C JAK1 TGFBR1 PRKACA PRKCD MAP3K2 TYK2 PKMYT1 AURKB IKBKE MARK3 SIK1 CAMKK1 PLK4 TNK1 CSNK1G3 PRKAA1 CSK RPS6KA3 NLK EPHA4 ABL2 SIK2 NEK9 STK4 PAK4 ACVR1 MAPK1 MAP4K3 ABL1 TNK2 LIMK1 GSK3B GSK3A STK33 MAP4K5 PTK2B EPHB6 EPHB4 CDK2 MAPK14 ACVR1B STK3 FGFR2 DDR1 MARK2 CSNK2A2 EPHB2 LCK EPHA2 CSNK1D PDPK1 MAPK8 LIMK2 CDK5 TESK1 CDK7 PKN2 CAMKK2 CSNK2A1
Column: 1471-2407-12-38-S6.XLS-SW480-Unnamed_1

Genes (62): GSK3A STK3 TBK1 ILK PKN2 PRKAA2 PTK2B MAPK8 EIF2AK1 NLK MARK3 MAP3K2 DDR1 RPS6KA3 GAK PIP4K2C RPS6KA2 TYK2 MST1 PTK6 MAP4K5 GSK3B ACVR1B AAK1 CDK7 CDK2 SIK2 TESK1 MYT1 PRKAA1 JAK1 MST1R BMP2K RIPK2 FGFR2 AURKB TNK2 RPS6KA4 PLK4 MARK2 NEK9 PAK4 PTK2 PDK1 TEC LYN MAP3K11 ACVR1 CSK SYK LIMK2 SRC STK33 LIMK1 PRKDC CDK9 FYN PKN1 MAPK9 TNK1 CDK5 LCK
Column: 1471-2407-12-38-S6.XLS-SW480-Unnamed_2

Genes (98): ACVR1 CDK2 BRAF EIF2AK1 DDR2 TESK2 LYN CDK9 MAPK9 LIMK2 TNK2 JAK2 BRD4 CDK5 FLT4 MET MAP3K9 EIF2AK4 FER CSNK1A1 CSK RPS6KA2 TEC MAPK8 AURKB FYN BRD2 PKD2 PTK2B MAP3K11 ACVR1B MAP3K20 BMPR1A NLK TAOK2 MARK4 ACTR2 TESK1 GCK NEK9 PRKG1 MARK3 MST1R PIP4K2A RPS6KA1 PKN1 FGFR1 AAK1 COQ8B ARAF MST1 PRKAA2 SRC MARK2 STK3 PTK2 EGFR GSK3A PKN2 CDK10 FES PDK1 LCK PTK6 BMPR2 PIP4K2C MYT1 TYK2 MELK CDK7 IRAK1 GAK RPS6KA3 TBK1 ILK PLK4 JAK1 BMP2K PRKAA1 TNK1 PAK4 FRK RIPK2 SIK3 SYK INSR BRD3 LIMK1 DDR1 RPS6KA4 SIK2 GSK3B ULK3 PRKDC NEK2 MARK1 MAP4K5 COQ8A
Column: 1471-2407-12-38-S3.XLSX-Sup_table2-Kinobeads_-_MS_24h
Caption: Among these, 46 have been described before as likely Hsp90 client proteins (Additional file **3**)  Additional file 3Supplementary_Table 2-5. Table 2 summarizes quantification data and indicates known clients including references for interactions and Hsp90 inhibitor effects. Table 3 lists protein level changes of heat shock proteins after geldanamycin treatment for 24 h. Table 4 lists kinetics of individual kinases in all four cell lines. Table 5 differential quantification of kinases when compared to Hs68 following 24 h treatment with geldanamycin  Click here for file

Genes (143): CSNK1G1 TYK2 ULK3 CDK5 TNK1 JAK2 PAK4 ABL1 MAPK1 IKBKE BMPR2 FER RPS6KA1 EPHB3 ILK EPHA4 COQ8B SIK1 TGFBR1 NEK2 GAK CAMK1D MARK2 MET SRC FGFR1 ABL2 CSNK2A2 CSNK1A1 COQ8A ACVR1 TEC BMPR1A MAPK14 RPS6KA2 TGFBR2 FLT4 TNK2 BRD4 CDK9 SIK3 CDK7 STK3 PDPK1 NEK9 PKN2 CSNK1E EPHB2 EPHA2 JAK1 EGFR PTK2 CSNK1D MAP4K5 RPS6KA4 LIMK2 YES1 LYN INSR BRAF MAP3K11 RPS6KA3 PDGFRB PDGFRA MELK IRAK1 RIPK2 MAP3K9 LIMK1 TESK1 MARK4 EPHA1 PKN1 TESK2 NUAK1 MAP3K2 MAPK3 CAMK2G PRKDC WEE1 STK4 ACVR1B PRKG1 PRKAA1 SYK MST1R EIF2AK1 FYN FRK EPHB4 CAMKK2 PRKCD EIF2AK4 FES PTK2B CDK2 PKMYT1 PIP4K2C AURKB NLK PRKAA2 TBK1 MARK1 BRD3 CSK MAP3K20 PRKD2 CAMKK1 GSK3A CSNK2A1 PIP4K2A MAPK9 AAK1 MAP4K3 DDR2 ACVR2A SIK2 MAPK8 MAP3K4 MAP4K2 EPHB6 ARAF CAMK2D STK16 TAOK2 CSNK1G3 MAP3K3 MAP2K5 AURKA GSK3B PLK4 TAOK1 LCK MAPK11 MARK3 PTK6 CAMK2B MAP3K1 TAOK3 CDK10 DDR1 BMP2K BRD2
Column: 1471-2407-12-38-S3.XLSX-Sup_table2-Unnamed_2

Genes (15): DNAJB1 HSPE1 HSPA1A HYOU1 HSPA5 HSP90B1 HSP90AA1 HSPH1 HSPB1 HSPA1L STIP1 HSP90AB1 FKBP4 DNAJA1 CHORDC1
Column: 1471-2407-12-38-S3.XLSX-Sup_table3-Unnamed_2

Genes (46): FYN LYN TAOK2 FES PTK2 MAP3K4 GAK FER MAP3K20 SIK2 LIMK2 PRKDC MET NEK9 CDK9 FGFR1 RIPK2 MST1 GCK PDK1 BRD3 STK3 JAK1 BMPR2 PAK4 PKN1 GSK3B PRKG1 PKN2 MAP3K11 MARK2 CSNK1A1 GSK3A DDR2 MAP4K5 TYK2 ACVR1 PTK2B MYT1 MAP3K3 TNK2 AAK1 CDK7 CDK5 EGFR TBK1
Column: 1471-2407-12-38-S3.XLSX-Sup_table4-Unnamed_1

Genes (82): BMP2K LCK PTK6 TYK2 CSNK1A1 SRC GSK3A MAP3K2 FER SYK MAP3K11 BMPR2 MYT1 LYN PRKDC RPS6KA2 NEK9 ACVR1 RIPK2 MELK TESK1 MARK3 JAK1 PIP4K2C PKD2 EGFR AAK1 MAP3K20 INSR PLK4 CDK7 CDK2 PTK2B SIK2 PRKAA2 TAOK2 MARK2 GAK PIP4K2A PTK2 DDR1 COQ8B AURKB PKN1 MAP3K1 ACTR2 SIK3 EIF2AK4 BRAF NLK MAPK8 BMPR1A LIMK2 CDK5 LIMK1 TNK1 RPS6KA4 MAP4K5 ACVR1B IRAK1 MAP3K4 MAP2K5 FGFR1 TEC GSK3B ULK3 PKN2 MAP3K9 TNK2 TBK1 ILK EIF2AK1 MAP3K3 CSK ARAF TESK2 CDK10 FYN MST1R PDK1 CDK9 RPS6KA3
Column: 1471-2407-12-38-S3.XLSX-Sup_table4-Unnamed_5

Genes (69): CDK9 NLK LIMK1 PKN1 JAK1 TNK2 LIMK2 IRAK1 BMP2K ILK TYK2 CSK MARK4 MELK MAP3K1 BMPR2 RPS6KA4 FYN PRKAA2 MET CDK5 CDK2 MAP3K11 ULK3 TBK1 RPS6KA2 MAP2K5 MAPK9 MAP3K4 MAP3K20 DDR2 BRAF MYT1 CDK7 ACVR1 RIPK2 RPS6KA1 SRC PLK4 FLT4 GCK SIK3 SIK2 NEK9 TAOK2 MAPK8 PRKDC PDK1 MST1 PAK4 LYN TESK1 ACTR2 GSK3A NEK2 CSNK1A1 BMPR1A GAK ACVR1B RPS6KA3 MAP3K2 MAP4K5 GSK3B DDR1 FER MAP3K3 FGFR1 PTK2 CDK10
Column: 1471-2407-12-38-S3.XLSX-Sup_table4-Unnamed_9

Genes (53): BRD2 TBK1 GSK3B FER NEK9 CDK7 ULK3 TAOK2 CDK5 PTK2 MAP4K5 PRKAA2 AAK1 RIPK2 LYN FGFR1 COQ8A RPS6KA3 BRD3 EGFR TNK2 MYT1 LIMK2 MAP3K4 AURKB JAK1 CDK9 MAPK9 GSK3A GAK MAPK8 MET TNK1 PTK6 CSNK1A1 MAP3K11 SRC MARK2 LIMK1 ACVR1 FRK BMP2K RPS6KA2 TYK2 MAP3K20 PTK2B PAK4 CSK MAP3K2 DDR1 PRKAA1 PDK1 PRKDC
Column: 1471-2407-12-38-S3.XLSX-Sup_table4-Unnamed_13

Genes (29): TBK1 PDK1 LIMK2 FER MAP4K5 BMP2K MET MAP3K2 MAPK8 LYN CDK7 RPS6KA3 MST1 MAPK9 CSK SIK2 GSK3B CSNK1A1 TNK2 PRKAA1 ACVR1 MAP3K20 RIPK2 CDK5 GCK AAK1 CDK9 JAK1 NEK9
Column: 1471-2407-12-38-S3.XLSX-Sup_table5-Unnamed_1

Genes (71): TGFBR1 MAP3K4 MAP3K9 RPS6KA3 EPHA2 COQ8B SIK1 TAOK1 TYK2 BRD3 CAMK1D NUAK1 DDR1 CAMKK2 MAP4K2 MAP3K1 PDGFRB EPHB6 MAP3K20 RPS6KA2 PTK2B GAK SIK2 AURKA FYN FRK SIK3 TGFBR2 CAMK2G TAOK3 NEK9 EPHA1 RPS6KA1 BRD4 PRKD2 PIP4K2A PRKG1 LIMK2 TEC EPHB2 MELK AURKB PTK6 MAPK14 ABL2 MET PLK4 EGFR PDGFRA TNK2 PAK4 CDK2 MARK3 ILK MARK1 MAP4K3 ACVR2A TESK2 FES EPHA4 PRKCD FLT4 MST1R STK4 RPS6KA4 EIF2AK4 EIF2AK1 RIPK2 JAK1 CAMKK1 MARK2
Column: 1471-2407-12-38-S7.XLS-Sup_table7-ensg
Caption: had characterised by targeted proteomics in Hs68, SW480, U2OS and A549 cells. Among these, **7**  Additional file 7Supplementary_Table_7. Results of the sequencing of 144 kinase genes in Hs68, SW480, U2OS and A549 cells  Click here for file

Genes (71): MAPK14 RPS6KA2 GAK MARK2 PLK4 SIK2 DDR1 EPHB6 SIK3 PAK4 NEK9 FYN PTK2B MARK3 EPHA2 TESK2 AURKB PRKD2 COQ8B TEC MAP3K1 RPS6KA1 PRKCD MAP4K2 BRD3 RPS6KA3 CAMKK1 CAMKK2 NUAK1 PDGFRA SIK1 EIF2AK1 ILK CAMK1D MAP4K3 PDGFRB RPS6KA4 TYK2 STK4 LIMK2 FRK MST1R EIF2AK4 TAOK3 MAP3K9 PIP4K2A JAK1 PTK6 MARK1 CAMK2G MAP3K4 CDK2 EPHA1 BRD4 TAOK1 FLT4 EPHB2 PRKG1 TGFBR1 ACVR2A MET EPHA4 TNK2 ABL2 MELK AURKA FES IKBKE TGFBR2 EGFR RIPK2
Column: 1471-2407-12-38-S7.XLS-Sup_table7-name

Genes (97): TAOK3 GAK MAPK14 TGFBR1 TNK2 CSNK1D MARK2 JAK1 BRD3 BRAF CDK7 CSNK1G3 MAP3K2 FES STK3 FYN CAMKK2 TAOK1 PKN1 LIMK2 COQ8A MARK3 FGFR1 YES1 ABL1 AURKB AAK1 PKMYT1 CSNK1A1 SIK2 MAP4K3 PDPK1 CAMK2G MARK4 TBK1 EIF2AK4 CAMKK1 CAMK2D PRKG1 PDGFRA MAP4K2 EPHA2 MAPK8 IRAK1 CSK EPHB3 LYN PDGFRB MET FER MAPK9 PRKCA BMP2K MAPK1 EPHB4 TAOK2 CDK5 PAK4 PKN2 EPHB2 TESK1 STK4 EGFR DDR2 PRKAA1 ULK3 MAP2K5 MAPK3 RPS6KA3 NUAK1 AURKA TYK2 MAPK11 MAP4K5 BMPR2 IKBKE CSNK2A2 MAP3K11 MAP3K20 MAP3K4 EPHA4 CDK9 GSK3B ACVR1 PTK2 ILK WEE1 ABL2 PRKDC RPS6KA4 RIPK2 SRC GSK3A MARK1 MAP3K3 NEK9 PTK2B
Column: 1471-2407-12-38-S2.XLSX-Hs68-Unnamed_2
Caption: the response to the same treatment on cancer cell lines of different origin: osteosarcoma (U**2**)  Additional file 2Supplementary_Table 1. Detailed results of the kinobeads-MS experiments with geldanamycin treatment  Click here for file

Genes (69): MAPK9 RPS6KA3 MTOR FER TBK1 MARK3 BRD3 EGFR MARK1 BRAF MAPK8 PDK1 MARK4 MAP2K5 AURKB COQ8A CSK ACVR1 GSK3B PRKAA1 SIK2 GSK3A EIF2AK4 PRKDC MAP3K11 GAK PTK2 PKN2 FYN MAP3K3 BMPR2 FGFR1 PTK2B MAP3K20 PRKG1 DDR2 LYN MST1 IRAK1 BMP2K MAP3K4 PKN1 ILK ULK3 STK3 MARK2 MET JAK1 CDK7 TNK2 MAP3K2 SIK3 TAOK2 TYK2 NEK9 MAP4K5 SRC PAK4 TESK1 MYT1 FES AAK1 CDK9 RPS6KA4 RIPK2 LIMK2 CDK5 CSNK1A1 GCK
Column: 1471-2407-12-38-S2.XLSX-Hs68-Unnamed_3

Genes (124): FGFR1 CAMKK2 AAK1 TYK2 RPS6KA4 PIP4K2A CDK2 PRKAA1 TEC TNK1 PRKAA2 ACVR1B MARK4 YES1 CSNK1A1 IKBKE EIF2AK1 FYN CDK7 TESK1 PTK6 CAMK2D AURKA GSK3A CDK10 PDPK1 PRKCD PIP4K2B SIK2 MAP3K20 EPHA1 ULK3 ARAF CAMKK1 TGFBR1 TAOK2 PIP4K2C COQ8B COQ8A SIK1 CSK PTK2B MAP3K4 CSNK1E MAP4K3 STK16 GAK TNK2 CDK9 INSR CSNK1G3 MAP3K1 MAPK8 BMP2K CAMK2G SYK RIPK2 EGFR MAPK1 MAPK3 MAPK14 NUAK1 RPS6KA1 EPHB2 LCK MAP4K5 MAP2K5 RPS6KA3 BMPR1A EIF2AK4 MELK EPHB3 BMPR2 ILK TBK1 SRC TAOK1 FER PKN2 NEK9 MAP3K9 CSNK1D MST1R JAK1 MAP3K3 EPHA2 LYN PTK2 PRKD2 CSNK1G1 IRAK1 NEK2 MAP3K2 LIMK2 GSK3B CDK5 EPHA4 CSNK2A2 PKMYT1 AURKB ACVR2A ACVR1 PKN1 PAK4 PRKDC EPHB6 CAMK2B BRD4 MAP3K11 NLK LIMK1 TESK2 ABL1 MARK3 CSNK2A1 MAPK9 ABL2 STK4 EPHB4 BRAF DDR1 WEE1 MARK2 PLK4
Column: 1471-2407-12-38-S2.XLSX-SW480-Unnamed_2

Genes (91): PTK2B DDR1 MYT1 GAK BMPR2 BRD4 CDK9 NLK PDK1 PIP4K2C TESK1 PRKAA1 COQ8A RPS6KA3 TBK1 MAP3K3 EGFR MARK2 ACVR1B MAP4K5 TNK1 ILK NEK2 MAP3K11 PKN1 SYK ACTR2 IRAK1 CDK5 PRKAA2 LCK PLK4 MST1R LYN RIPK2 NEK9 COQ8B ULK3 EIF2AK4 MELK MARK3 BRAF SRC MAPK8 PTK6 EIF2AK1 PTK2 MAP3K2 PRKDC PAK4 TAOK2 TEC RPS6KA2 FGFR1 GSK3B MAPK9 AURKB ACVR1 MAP3K1 MARK4 CSK RPS6KA4 PIP4K2B MAP3K20 GSK3A AAK1 CDK7 MST1 JAK1 BMP2K INSR TESK2 ARAF PIP4K2A MAP3K9 LIMK2 LIMK1 SIK3 FYN BMPR1A CDK2 PKN2 MAP3K4 CSNK1A1 MAP2K5 CDK10 PKD2 SIK2 FER TNK2 TYK2
Column: 1471-2407-12-38-S2.XLSX-SW480-Unnamed_3

Genes (127): LIMK2 ADCK1 NLK PKMYT1 PIP4K2C CDK7 PTK2 MELK EIF2AK4 PRKAA2 GSK3B PRKCA STK3 TESK1 CDK9 MAP3K1 TAOK1 BMPR2 CSNK1G1 MARK3 STK16 BRAF ABL1 LYN RPS6KA3 DDR1 AURKA ACVR1B PAK4 MAP3K3 CAMK2B RPS6KA2 MAP4K5 CAMK1D AAK1 MARK4 RIPK2 MAPK14 CSNK1E PRKAA1 MAP3K20 SIK2 CAMKK2 MAP3K2 ULK3 MAPK9 MAP2K5 CSNK1G3 CDK10 MAP3K11 CSNK2A2 YES1 TNK2 TAOK2 ACVR1 BMP2K MET EPHB2 MARK2 PDPK1 CDK5 PRKD1 DDR2 TYK2 MAP4K3 MARK1 AURKB LIMK1 SRC MAP4K2 PRKG1 NUAK1 WEE1 TAOK3 PDGFRB CDK2 RPS6KA4 RPS6KA1 NEK2 EPHB3 MAPK11 GAK IKBKE MAPK1 COQ8A NEK9 PKN2 FER ACVR2B EPHA4 TGFBR1 PKN1 PLK4 IRAK1 EIF2AK1 MAPK8 CAMK2D PRKDC PIP4K2A CSNK1D FGFR1 FLT4 BRD4 MAPK3 CSK BRD3 STK4 CSNK2A1 EPHB6 CSNK1A1 ILK JAK2 CDK12 ACVR2A CAMK2G EPHA2 TGFBR2 MAP3K4 FYN CAMKK1 BMPR1A EPHB4 GSK3A JAK1 TESK2 TBK1 ABL2
Column: 1471-2407-12-38-S2.XLSX-U2OS-Unnamed_2

Genes (90): MAPK8 SIK3 NEK9 IRAK1 MAP3K2 TESK1 EIF2AK4 NLK MELK ADCK1 STK3 SRC CDK5 PRKG1 CDK7 PRKDC CDK2 AAK1 MAP4K5 MET FER DDR2 TESK2 LIMK2 TAOK2 RPS6KA4 PRKAA1 PKD1 NEK2 TNK2 LIMK1 BRD3 CDK9 JAK2 ACTR2 COQ8A ULK3 BMPR2 CSK RPS6KA3 RIPK2 GSK3B BMPR1A BRD4 MAP3K20 TYK2 BMP2K MAP2K5 ILK RPS6KA1 ACVR1B ACVR1 MAP3K1 FYN GCK CDK12 SIK2 MAP3K11 PLK4 GSK3A PIP4K2C PTK2 BRAF MARK3 MARK4 MAP3K3 RPS6KA2 JAK1 MAPK9 PIP4K2A PKN2 PKN1 AURKB MARK1 PDK1 MAP3K4 MYT1 PRKAA2 MARK2 PAK4 CDK10 FGFR1 CSNK1A1 DDR1 TBK1 GAK FLT4 MST1 LYN EIF2AK1
Column: 1471-2407-12-38-S2.XLSX-U2OS-Unnamed_3

Genes (87): BRD2 PRKAA1 PTK6 MAP3K20 RIPK2 MAP3K4 CDK2 AAK1 CSNK2A1 FGFR1 EIF2AK1 SRC PDPK1 BRD3 MAPK1 CAMK2G MAP3K2 CSK TGFBR1 EPHB4 COQ8A TGFBR2 AURKA ABL1 CAMKK1 AURKB PLK4 MAPK14 CDK7 TESK1 ACVR1 WEE1 MST1R SIK1 ABL2 FRK CSNK2A2 MAP3K11 CSNK1D TYK2 CSNK1G3 JAK1 BMP2K TAOK2 TBK1 GSK3A RPS6KA1 NEK9 TNK1 MAP4K5 STK4 PTK2B LIMK2 PRKDC CAMK2D PRKAA2 CDK9 FER MARK2 CAMK1D GAK PAK4 RPS6KA3 LIMK1 LYN PKMYT1 GSK3B PTK2 ULK3 CSNK1A1 MAPK9 DDR1 CDK5 TNK2 ACVR1B MAPK3 IKBKE YES1 PIP4K2C MAPK8 EPHA2 EGFR MET CAMKK2 EPHB2 MARK3 NEK2
Column: 1471-2407-12-38-S2.XLSX-A549-Unnamed_2

Genes (64): MAP3K11 LIMK1 FRK PDK1 PLK4 CDK2 PRKAA2 LYN FER TYK2 MAP4K5 CDK7 BRD2 GSK3A RPS6KA2 AAK1 PTK6 TAOK2 NEK9 CDK5 ACVR1B ULK3 LIMK2 FGFR1 MST1 TBK1 TESK1 MARK3 CDK9 PRKAA1 TNK2 COQ8A MAP3K20 BRD3 TNK1 PAK4 GSK3B DDR1 PIP4K2C MST1R PRKDC CSNK1A1 PTK2B MAPK8 NEK2 MAP3K2 MYT1 SRC MTOR MAPK9 AURKB GAK BMP2K EIF2AK1 MARK2 PTK2 MET JAK1 EGFR CSK RIPK2 RPS6KA3 MAP3K4 ACVR1
Column: 1471-2407-12-38-S2.XLSX-A549-Unnamed_3

Paper: PMC3342885
